Paper: PMC12875470
Gene lists read by software from the paper's tables and supplementary files (Rummagene). Names were converted to human gene symbols, whatever the organism studied; row order is not kept.

Column: pone.0342269.s007.xlsx-ppi_csv-Supplementary_Table_S1_Files_for_model_development; pone.0342269.s007.xlsx-ppi_csv-Unnamed_1
Genes (11): BST1 CD38 NADSYN1 NAMPT NMNAT1 NMNAT2 NNMT NUDT12 POLI SIRT7 UBTF
